Paper: PMC10286233
Gene lists read by software from the paper's tables and supplementary files (Rummagene). Names were converted to human gene symbols, whatever the organism studied; row order is not kept.

Column: EVA-16-1135-s005.xlsx-asep_pval__pva_Fst-Unnamed_23
Caption: (FDR < 5%) in at least one of the strains or aging groups (Table **S4**)  Table S4  Click here for additional data file
Genes (475): AADAC ABAT ABHD17C ACOT8 ACTN1 ACVR2A ACVRL1 ADD1 ADH1C ADSL AFAP1L1 AGA AGRN AGTR2 AIF1L AIFM2 AKR7L ALDH9A1 ALKBH1 ALOX5AP ALPK3 AMBRA1 ANKFY1 ANKRD54 ANKZF1 ANP32E ANTKMT AP1G1 AP3M1 APEH APRT ARFGAP1 ARHGAP17 ARHGAP18 ARHGEF11 ARL5A ARL6IP5 ARMH3 ASAH1 ASB6 ATE1 ATG9A ATP11B ATP11C ATP2C1 ATP6V1A BABAM2 BAG3 BATF BCCIP BCL2L10 BCL2L15 BEND7 BRAP BTBD1 BTBD9 C1QTNF5 CA2 CA6 CALM1 CAMK1 CAPN5 CARHSP1 CASP2 CBR4 CCDC126 CCS CCT7 CD38 CDC50A CDH1 CDK10 CDKL1 CDV3 CHMP7 CHST14 CHTF8 CIAO2B CIRSR CISD1 CISD2 CLCN2 CLCN7 CLN5 CLTC CNOT1 COG1 COMTD1 COPA COPE COX11 CPNE1 CPNE3 CPSF3 CRIPT CRYL1 CYB5A CZIB DBNDD2 DBR1 DCUN1D1 DDX23 DDX42 DDX52 DECR1 DEF8 DEPTOR DERL1 DFFA DGLUCY DHRS11 DHRS7 DHX58 DIP2B DNAJB9 DNLZ DNPEP DPP4 DSEL DUSP12 DUSP15 DYNC1I2 ECHDC3 EEF1A1 EEPD1 EGLN3 EIF1AX EIF2B1 EIF3H EIF3M EIF4G1 ELF3 ELMO3 ENO1 EPHX1 ERGIC3 ERP29 ERRFI1 EXOC3L4 EXOC4 EXOG FAABTP FABP5 FAM131A FAM185A FANCA FBXO22 FBXO46 FGFR1OP2 FOXJ2 G6PC1 GABARAPL2 GALNS GALNT1 GANC GATA4 GATAD2A GATAD2B GCAT GIMD1 GINM1 GLA GLO1 GM2A GMDS GNAL GNPNAT1 GOLT1A GPAT3 GPI GTF2E2 H6PD HERPUD2 HES1 HES4 HIBADH HSD17B7 IFI30 IFT46 IMPA1 ING5 INTS10 INTS12 INTS2 IRAK2 ISG20L2 ITPA JAGN1 KCNK17 KCNK5 KIAA1143 KPNA2 LARP4 LDAH LDHA LGALS3 LGALSL LIMK1 LLGL1 LMBRD1 LPGAT1 LRPAP1 LY86 LYN M6PR MANSC1 MAP3K4 MAPK13 MAPKAPK2 MAT2B MATR3 MAVS MCFD2 MCMBP MCRS1 MDH1 MED10 MED30 MESD METTL18 MFF MFN1 MGAT3 MICALL1 MICOS13 MIMS2 MLF2 MMD MPST MPZL3 MRPL13 MRPL28 MRPS22 MRPS26 MRPS28 MRPS9 MRTO4 MSL3 MSMO1 MSRA MTHFR MTHFS MTMR10 MTMR3 MUL1 MYDGF MYO6 MZT1 NAE1 NARS2 NBL1 NCDN NCKAP1L NDUFA9 NDUFAF5 NDUFS7 NFS1 NIP7 NMD3 NOC2L NOCT NOLC1 NOP16 NOS3 NPHP1 NPRL3 NSDHL NTMT1 NUDT3 NUDT7 NUP43 OAZ2 OGFOD3 OTUB1 P4HA1 PANK2 PANK3 PCDH1 PCID2 PCNP PEAK1 PEBP1 PELI3 PEX5 PGD PHF13 PHLPP1 PIGC PIGH PIGX PIK3IP1 PIM1 PLA2G12B PLEKHJ1 PLEKHN1 POC1B POLDIP2 POLDIP3 POLR2C POLR2F POMP POU2AF1 PPA2 PPCS PPIF PPIH PPM1D PPP1R9B PPP4R3A PRKAG1 PSAP PSEN1 PSMC6 PSMD12 PSMG1 PTGDS PTGES3L PTPN6 PTPRJ PTRH2 PTRHD1 QDPR RAB14 RAB39B RAB3A RAB43 RAB8B RAC2 RAMAC RBM15B RCBTB1 RCSD1 RFNG RFXAP RHOF RILP RIPK4 RNASET2 RNF11 RNF128 RNF13 RNF19A RNF5 RPA1 RPL22 RPL32 RPS14 RPS16 RPS7 RRM1 RRM2B RSAD2 S100A16 SAAL1 SAP30BP SCFD2 SCO2 SDF2 SEC22B SEC23IP SEPTIN2 SERINC3 SFXN4 SH3BGRL3 SIAH2 SIRT5 SLC13A2 SLC16A1 SLC16A10 SLC17A9 SLC25A36 SLC29A3 SLC2A5 SLC30A4 SLC31A2 SLC35B1 SLC35E3 SLC35F2 SLC35F5 SLC37A1 SLC39A3 SLC43A2 SLC46A3 SLC4A1AP SLC4A4 SMS SMYD5 SPG11 SPG7 SPRY1 SPRYD7 SPTLC2 SRP14 SRRD SRSF1 SSR3 STARD3NL STMP1 SUMO1 SUPT20H SUPT6H SVBP TAB1 TBC1D31 TBC1D8 TBC1D9B TERF2 TFIP11 THUMPD3 TIMM21 TIPRL TLK2 TM4SF4 TM9SF4 TMC7 TMEM106B TMEM125 TMEM138 TMEM181 TMEM237 TMEM248 TMEM41B TMEM65 TMEM86A TNFSF10 TOM1L1 TPD52 TPP1 TRAP1 TRPC4AP TRPM5 TSC2 TSPAN1 TSPAN14 TTPAL UBA3 UBAC1 UBB UBE2J2 UBIAD1 UCK2 UFM1 UFSP2 UGGT1 UGP2 UNC50 UQCR11 USP2 USP8 VMA12 VPS16 VPS26C VPS4B VPS54 VTN WASHC3 WDFY1 WDR54 WDR74 WDR76 WDR81 WIPF1 WIPF3 WIPI1 WWP2 XPNPEP3 YPEL2 YTHDF1 ZBTB17 ZFYVE1 ZNF276 ZNF652 ZNFX1 ZNHIT3 ZRANB1

Column: EVA-16-1135-s002.xlsx-Sheet1-Supplementary_Table_2
Caption: of the genes and the overlap of the QTL regions are shown in Table **S2**  Table S2  Click here for additional data file
Genes (39): ASAH1 CCDC117 CHMP4C CHST12 CMTM4 CMTR2 COMTD1 CREBL2 DBNDD1 FABP5 FEM1A GIMD1 GIP GLP1R HSPBAP1 IL6R KCNK17 MAPK3 MAT2B PABPC1 PDP2 PHF20 PHLPP2 RAC2 RACGAP1 RIOX2 S100A16 SAAL1 SLC13A2 SLC16A10 SLC19A1 TERF2 TERF2IP TM4SF18 UBA3 VPS9D1 VTN WASHC3 ZRANB1

Column: EVA-16-1135-s003.xlsx-ASE-GENEs-within_LB-LSL-Unnamed_0
Caption: We also detected ASE genes that were strain‐ and age‐specific (Figure 9; Table **S5**)  Table S5  Click here for additional data file
Genes (739): ABAT ABI1 ABI2 ABR ACAD8 ACAP2 ACLY ACOT7 ACP1 ACTR2 ADA2 ADCK2 ADD1 ADIPOQ ADIPOR2 AFAP1L1 AFAP1L2 AGFG1 AGK AGO4 AGPAT5 AK2 AKAP17A AKAP7 AKAP8 AKAP9 AKTIP ALPK3 AMFR AMIGO1 ANKFN1 ANKRD17 ANKRD39 ANKRD49 ANKS1A ANP32E AP1G1 AP1M1 APOA4 APPL2 ARID5A ARIH2 ARMH1 ASNS ATG5 ATP2C1 ATP6V0C AUTS2 AZI2 B3GALNT2 B4GALT7 BAG3 BAIAP2L2 BBS2 BCL2L15 BFAR BLK BLTP2 BLZF1 BMF BNIP1 BNIP3 BRD7 BRI3 C1QTNF5 C1S CAB39 CADM1 CALR CAPN8 CAPN9 CAPZA2 CARD10 CARMIL1 CARS2 CASP6 CASP7 CBR4 CCDC126 CCDC167 CCDC191 CCDC28A CCDC43 CCL17 CCNDBP1 CCNL1 CCNL2 CD2AP CD81 CD83 CDC20 CDC40 CDC42EP1 CDC50A CDCA3 CDIP1 CDK2 CDKL1 CDT1 CERK CERS1 CFAP97 CFDP1 CGAS CHAF1A CHMP1A CHRAC1 CHST10 CHST2 CHST6 CHTF8 CIDEC CIRSR CLIC3 CLIC5 CLIP1 CLK1 CLPTM1 CLTC CMAS CNIH4 CNPPD1 COBL COL6A3 COL9A1 COMTD1 COP1 COPS3 COPS8 COXFA4 CPSF4 CPSF7 CRELD2 CRK CROT CRY2 CSNK1G1 CSTPP1 CTDSP1 CTDSPL CTPS1 CTSE CUEDC2 CWC25 CYTIP DBI DCAF1 DCN DCTN2 DDO DDX17 DDX42 DDX47 DDX51 DDX52 DEK DENR DEPTOR DFFB DGCR2 DGLUCY DHRS7B DHX30 DIP2B DLGAP5 DMTF1 DNAJB6 DNAJB9 DNAJC17 DNM1 DNMBP DOHH DOK1 DOLPP1 DPH2 DPM1 DRAP1 DUSP15 DUSP4 DYNC1I2 DYNC1LI2 DYNLT1 EDNRB EFHD1 EGFR EIF2AK1 EIF2B1 EIF2B3 EIF2S2 EIF3B EIF3G EIF4G1 EIF4H EIF5A2 ELAPOR1 ELAVL1 ELK3 ELL EMC2 EMC6 EML3 ENY2 ERLIN2 ERP44 ERRFI1 ETNPPL ETV4 EWSR1 EXD2 EXOC3L4 EXOC7 EXT1 FAF2 FAM114A1 FAM117A FAM185A FAM193B FAM20B FAM222B FAM241A FAM89A FANCI FBXW8 FCHSD1 FDXR FGF19 FGR FHIP2A FHL2 FITM2 FOXA1 FRK FXYD6 FZR1 G6PC3 GAR1 GAS2L1 GATD1 GCNT3 GEMIN5 GET3 GGA1 GGT5 GIGYF2 GIMD1 GJB6 GK5 GLB1L GLE1 GLG1 GLT8D1 GLYR1 GMDS GMFB GMIP GMPPB GNB4 GNG13 GNGT2 GOSR1 GOT2 GPAT4 GPATCH1 GPC4 GPR107 GRIK2 GSPT2 GTF2E2 GTF2F2 GUCD1 GYS1 H6PD HAPSTR1 HARS1 HBP1 HCLS1 HEATR5A HK1 HK2 HMGB3 HMGN4 HNRNPA1 HNRNPLL HNRNPU HS3ST1 HSPA4 HSPE1 HTD2 ID2 IFNAR1 IFT46 IL17RA IL20RA IL22RA1 IMPA1 INSR INSRR INTS6L IP6K1 ITPRID2 JDP2 KCNK17 KCTD10 KCTD3 KDSR KIAA1143 KIFAP3 KIRREL1 KLF11 KLF2 KLF3 KLF8 KLHDC2 KLHL27 KLHL7 KNSTRN KRR1 LAPTM5 LARS1 LCP2 LDAH LEMD2 LIMS1 LIX1L LMAN2L LMBRD1 LMNA LMO2 LMO7 LPIN2 LRFN2 LRPAP1 LRRFIP2 LSG1 LSM1 LY86 M6PR MAD1L1 MAEL MAF MAGI3 MAGOH MAIP1 MAP2K5 MAPKAP1 MARCHF6 MARS2 MATR3 MBNL2 MCRS1 MCU MED14 METTL14 METTL18 METTL24 METTL25B MFSD12 MGAT2 MGRN1 MICAL1 MICALL1 MIGA2 MKKS MMD MMP24 MMS19 MOB4 MOCS1 MORC4 MRM2 MRPL23 MRPL3 MRPL37 MRPL40 MRPL9 MSL3 MSMO1 MSRA MTMR9 MVB12A MYCBP2 MYL9 MYO6 MZT1 NAAA NAGLU NAPG NARS2 NBL1 NCAPD2 NCDN NCKAP1 NCSTN NDC1 NDUFS2 NECAP2 NFKBIA NFKBIE NFYA NHP2 NKX2-3 NLRC5 NOL4L NPAS2 NPEPPS NPHP1 NPM3 NPTN NSF NT5C3A NT5M NUDT13 NUDT7 NUDT9 NUP85 ODC1 OGA OGFR ORAI3 ORC3 OSBPL11 OSBPL9 OTUD4 OTUD6A OXLD1 OXSM P2RX2 P3H4 PACSIN2 PAFAH1B1 PAN2 PANK1 PANK3 PCDH12 PCGF6 PCID2 PCK1 PCP4L1 PCYOX1L PDCD4 PDCL PDLIM5 PDXP PDZD8 PEAK1 PECAM1 PEDS1 PEX12 PFDN2 PGF PGM2L1 PHB2 PHF10 PHF13 PHPT1 PI4K2B PIGF PIP4K2A PLBD1 PLBD2 PLD1 PLEKHM1 PLPBP PNN PNPLA6 PNPLA7 POLR1B POLR2C POLR2D POLR2F POMT1 PPIP5K1 PPM1A PPP1R10 PPP1R16B PPP1R3B PPP2R5D PPP4R2 PPP4R3A PPP6C PPTC7 PREP PRPF40A PSEN1 PSMA1 PSMA5 PSMA6 PSMD10 PSMD5 PTK2 PTK7 PTPN6 PTPRK PYGB R3HCC1L R3HDM1 RAB11B RAB19 RAB20 RAB39B RAC2 RAD18 RAD51 RAD51B RAI2 RARS2 RASSF5 RBM14 RBMX2 RBMXL1 RBPMS RCC2 RDH14 RELL2 REXO2 RFC5 RGS18 RGS19 RHBDF2 RHBG RHOB RILP RILPL2 RIPK1 RIPK4 RNASEH1 RNF141 RNF146 RNF19A RPL24 RPL36 RPL39L RPL8 RPLP1 RPS27A RPS7 RPTOR RRBP1 RREB1 RRP9 RSAD2 RSRC1 RTN4 RUSC1 RWDD1 S100A16 SAE1 SAMD4B SAP30BP SCAF11 SCMH1 SCRN3 SCYL3 SDF4 SDHB SEC13 SELENOF SET SETD3 SETD5 SETDB1 SF3B1 SFPQ SFT2D2 SFXN4 SGCB SGTA SH3GLB1 SHF SIAH1 SIAH2 SKIC2 SLC16A10 SLC22A5 SLC25A20 SLC25A24 SLC29A3 SLC30A9 SLC31A2 SLC35B3 SLC35E1 SLC37A2 SLC37A3 SLC38A8 SLC45A4 SLC46A3 SLC4A1AP SLC61A1 SLC6A4 SLC7A9 SLC9A3 SMAD5 SMAD6 SMAP2 SMARCB1 SMCO4 SMCR8 SMG6 SMIM19 SMPD1 SMPD2 SMPD4 SMYD5 SNAP23 SNAP29 SNRNP35 SNTA1 SORL1 SOS1 SOS2 SPATS2L SPCS3 SPOCK2 SPOUT1 SPRY1 SPRYD7 SPTLC2 SRCIN1 SRP54 SRP68 SRSF5 SSRP1 STARD3NL STEEP1 STIM1 STX5 STXBP5 SUGT1 SUMO1 SUV39H2 SWAP70 SWI5 SYNGR2 SYS1 TAAR9 TACC1 TADA3 TAPBPL TARDBP TASOR2 TATDN3 TBC1D31 TBK1 TBL1X TCAIM TCP1 TCTN2 TEX10 TGDS THAP5 TIE1 TIMD4 TIMM22 TIMM44 TIPRL TLCD1 TLE5 TMCC1 TMCC3 TMEM168 TMEM260 TMEM263 TMEM268 TMEM38A TMEM50A TMEM62 TNIK TOP2B TP53INP1 TPD52L2 TPX2 TRA2B TRAF2 TRAPPC11 TRAPPC5 TRMT61A TRNT1 TSLIG3A TSPAN8 TTC14 TTC19 TTC3 TTC7A TTYH2 TXNDC11 TXNRD1 TXNRD3 UBA3 UBAC1 UBE2D1 UBE2K UBE2Q1 UBL5 UBLCP1 UFL1 UFSP2 UGGT1 UIMC1 UNC119B UNG UQCRB USP8 USPL1 UTP18 UTP4 VAC14 VIRMA VMA12 VMA21 VPS11 VPS26A VPS26C VPS36 VPS37B VPS45 VWA8 WASHC3 WDR13 WDR54 XPNPEP3 XXYLT1 YBX1 YBX3 YIPF6 YOD1 YTHDC1 YTHDF1 YWHAQ ZBTB17 ZDHHC4 ZFYVE1 ZFYVE19 ZMAT2 ZNF326 ZNF410 ZNF592 ZNF652 ZP3 ZSWIM7

Column: EVA-16-1135-s003.xlsx-ASE-GENEs-within_LB-LSL-Unnamed_1
Caption: We also detected ASE genes that were strain‐ and age‐specific (Figure 9; Table **S5**)  Table S5  Click here for additional data file
Genes (83): ACAP2 ALPK3 ANKRD39 APOA4 ATP6V0C B4GALT7 BLK CCDC191 CDC42EP1 CDCA3 CDIP1 CDK2 CDT1 CFDP1 CHTF8 CPSF7 DDX42 DENR DNMBP DOK1 DUSP15 EIF2S2 EIF3G EMC6 EML3 ETV4 EXOC3L4 FAM117A FDXR G6PC3 GAS2L1 GCNT3 GGA1 GNG13 GYS1 HARS1 HMGN4 INSR IP6K1 KLF8 KNSTRN LMAN2L LSM1 MFSD12 MKKS MRM2 MRPL23 ODC1 OXLD1 PCP4L1 PDXP PGF PHPT1 PNPLA6 POLR2C PPP2R5D PTK7 REXO2 RPL36 RSAD2 S100A16 SET SFPQ SLC16A10 SLC25A20 SLC37A2 SLC38A8 SMAP2 SMCO4 SMIM19 SMPD2 STIM1 SWI5 SYNGR2 TASOR2 TCP1 TRA2B UQCRB VMA12 VPS45 WDR54 ZNF652 ZP3

Column: EVA-16-1135-s003.xlsx-ASE-GENEs-within_LB-LSL-Unnamed_2
Caption: We also detected ASE genes that were strain‐ and age‐specific (Figure 9; Table **S5**)  Table S5  Click here for additional data file
Genes (126): ABR ACLY ACOT7 ACTR2 ADIPOQ ADIPOR2 AFAP1L1 AFAP1L2 AMIGO1 APPL2 AUTS2 BNIP1 C1QTNF5 CAPZA2 CARD10 CCL17 CCNL1 CCNL2 CD2AP CERS1 CHST2 CLIC3 CLIC5 COPS3 COPS8 COXFA4 CTSE CWC25 DNM1 DPH2 DPM1 DUSP4 EIF2B3 EIF3B FAM222B FCHSD1 GLB1L GLG1 GMIP GMPPB GPC4 GTF2E2 HMGB3 HSPE1 IFT46 INSRR JDP2 KIRREL1 KLF2 LDAH LIX1L LSG1 MAD1L1 MAP2K5 MARS2 METTL25B MGAT2 MICALL1 MMS19 MRPL9 MTMR9 MVB12A NAGLU NBL1 NCDN NFKBIA NKX2-3 NOL4L NPEPPS NSF ORAI3 ORC3 P3H4 PANK1 PI4K2B PLBD1 PLPBP POLR2F PSMA5 PTK2 R3HCC1L RAC2 RAD18 RBMXL1 RELL2 RFC5 RGS19 RHBG RILPL2 RPS27A RPS7 RREB1 RRP9 SAE1 SAP30BP SCMH1 SCYL3 SDF4 SETD5 SETDB1 SLC29A3 SLC31A2 SLC35E1 SLC37A3 SMPD1 SNRNP35 SNTA1 SORL1 SPOUT1 SUMO1 TADA3 TARDBP TMEM260 TMEM263 TMEM268 TRAF2 TRAPPC5 TTC19 UBL5 VAC14 WDR13 XPNPEP3 YBX1 YBX3 YIPF6 ZBTB17

Column: EVA-16-1135-s003.xlsx-ASE-GENEs-within_LB-LSL-Unnamed_3
Caption: We also detected ASE genes that were strain‐ and age‐specific (Figure 9; Table **S5**)  Table S5  Click here for additional data file
Genes (166): ABI1 AGFG1 AGO4 AK2 AKAP9 ANKS1A AP1G1 ARID5A ARIH2 ASNS ATG5 ATP2C1 AZI2 BAG3 BMF BRD7 CADM1 CAPN9 CARMIL1 CASP7 CCDC167 CDC40 CDC50A CERK CHAF1A CHST10 CHST6 CLTC COBL COMTD1 CSNK1G1 CUEDC2 DBI DCTN2 DGCR2 DGLUCY DLGAP5 DOLPP1 DRAP1 DYNC1I2 EGFR EIF2AK1 EXOC7 FAM114A1 FAM193B FZR1 GATD1 GET3 GIGYF2 GK5 GLT8D1 GLYR1 GMFB GPAT4 GUCD1 HAPSTR1 HEATR5A HK1 HK2 HSPA4 HTD2 ID2 IFNAR1 IL17RA IL20RA IL22RA1 KCTD3 KIFAP3 KLF11 KLF3 KLHDC2 LMO7 LRFN2 LRRFIP2 MAGI3 MARCHF6 MCU MGRN1 MMD NAAA NCKAP1 NCSTN NDC1 NDUFS2 NECAP2 NHP2 NLRC5 NT5C3A NUDT7 NUP85 P2RX2 PAN2 PANK3 PCGF6 PDCD4 PDLIM5 PEAK1 PEX12 PGM2L1 PHB2 PIGF PIP4K2A PLBD2 PNPLA7 POLR1B PPP1R16B PPP4R3A PREP PRPF40A PSMD5 PTPN6 PTPRK PYGB R3HDM1 RAB39B RAI2 RBM14 RBMX2 RHOB RNASEH1 RNF141 RNF146 RSRC1 RWDD1 SAMD4B SFT2D2 SFXN4 SIAH2 SLC22A5 SLC25A24 SLC30A9 SLC45A4 SLC6A4 SLC7A9 SLC9A3 SMAD6 SMARCB1 SMCR8 SMG6 SNAP23 SOS2 SPRYD7 SRCIN1 STARD3NL STEEP1 STX5 TACC1 TBL1X TIMM44 TMCC3 TMEM168 TMEM62 TRAPPC11 TRMT61A TSLIG3A TTC3 TXNDC11 TXNRD1 UIMC1 UNC119B VMA21 VPS11 VPS26C YTHDF1 ZFYVE19 ZMAT2

Column: EVA-16-1135-s003.xlsx-ASE-GENEs-within_LB-LSL-Unnamed_4
Caption: We also detected ASE genes that were strain‐ and age‐specific (Figure 9; Table **S5**)  Table S5  Click here for additional data file
Genes (162): ABI2 ACAD8 ADA2 ADCK2 ADD1 AMFR ANKFN1 ANKRD17 ANKRD49 ARMH1 B3GALNT2 BAIAP2L2 BFAR BNIP3 C1S CALR CARS2 CASP6 CCDC43 CD83 CFAP97 CGAS CHMP1A CLPTM1 CNPPD1 COP1 CRK CRY2 CYTIP DCAF1 DCN DDX47 DEPTOR DIP2B DNAJB6 DNAJB9 DNAJC17 DOHH EIF4G1 ELAVL1 EMC2 ENY2 ERP44 EWSR1 EXD2 EXT1 FAM241A FAM89A FANCI FGF19 FGR FHIP2A FITM2 FOXA1 FRK FXYD6 GLE1 GMDS GOSR1 GPATCH1 GPR107 GRIK2 GSPT2 GTF2F2 H6PD HBP1 HNRNPA1 HNRNPU INTS6L ITPRID2 KCNK17 KDSR KLHL7 LIMS1 LY86 M6PR MAGOH MAIP1 MCRS1 METTL14 METTL18 METTL24 MICAL1 MIGA2 MRPL3 MRPL37 MSMO1 MZT1 NCAPD2 NPAS2 NPM3 NUDT13 OGFR OSBPL11 OXSM PCID2 PCK1 PCYOX1L PFDN2 PHF10 PHF13 PLEKHM1 POLR2D POMT1 PPIP5K1 PPP4R2 PPP6C PPTC7 PSMA6 PSMD10 RAB11B RAB19 RAB20 RARS2 RASSF5 RBPMS RCC2 RDH14 RHBDF2 RILP RIPK4 RPL8 SCAF11 SELENOF SIAH1 SLC61A1 SMPD4 SMYD5 SNAP29 SPATS2L SPCS3 SPOCK2 SPTLC2 SRP68 SRSF5 SYS1 TCTN2 TIMM22 TIPRL TLCD1 TMCC1 TNIK TP53INP1 TPD52L2 TTC7A TTYH2 UBAC1 UFSP2 UNG UTP18 UTP4 VPS36 VPS37B VWA8 WASHC3 XXYLT1 YTHDC1 YWHAQ ZNF326 ZNF410 ZNF592 ZSWIM7

Column: EVA-16-1135-s003.xlsx-ASE-GENEs-within_LB-LSL-Unnamed_5
Caption: We also detected ASE genes that were strain‐ and age‐specific (Figure 9; Table **S5**)  Table S5  Click here for additional data file
Genes (202): ABAT ACP1 AGK AGPAT5 AKAP17A AKAP7 AKAP8 AKTIP ANP32E AP1M1 BBS2 BCL2L15 BLTP2 BLZF1 BRI3 CAB39 CAPN8 CBR4 CCDC126 CCDC28A CCNDBP1 CD81 CDC20 CDKL1 CHRAC1 CIDEC CIRSR CLIP1 CLK1 CMAS CNIH4 COL6A3 COL9A1 CPSF4 CRELD2 CROT CSTPP1 CTDSP1 CTDSPL CTPS1 DDO DDX17 DDX51 DDX52 DEK DFFB DHRS7B DHX30 DMTF1 DYNC1LI2 DYNLT1 EDNRB EFHD1 EIF2B1 EIF4H EIF5A2 ELAPOR1 ELK3 ELL ERLIN2 ERRFI1 ETNPPL FAF2 FAM185A FAM20B FBXW8 FHL2 GAR1 GEMIN5 GGT5 GIMD1 GJB6 GNB4 GNGT2 GOT2 HCLS1 HNRNPLL HS3ST1 IMPA1 KCTD10 KIAA1143 KLHL27 KRR1 LAPTM5 LARS1 LCP2 LEMD2 LMBRD1 LMNA LMO2 LPIN2 LRPAP1 MAEL MAF MAPKAP1 MATR3 MBNL2 MED14 MMP24 MOB4 MOCS1 MORC4 MRPL40 MSL3 MSRA MYCBP2 MYL9 MYO6 NAPG NARS2 NFKBIE NFYA NPHP1 NPTN NT5M NUDT9 OGA OSBPL9 OTUD4 OTUD6A PACSIN2 PAFAH1B1 PCDH12 PDCL PDZD8 PECAM1 PEDS1 PLD1 PNN PPM1A PPP1R10 PPP1R3B PSEN1 PSMA1 RAD51 RAD51B RGS18 RIPK1 RNF19A RPL24 RPL39L RPLP1 RPTOR RRBP1 RTN4 RUSC1 SCRN3 SDHB SEC13 SETD3 SF3B1 SGCB SGTA SH3GLB1 SHF SKIC2 SLC35B3 SLC46A3 SLC4A1AP SMAD5 SOS1 SPRY1 SRP54 SSRP1 STXBP5 SUGT1 SUV39H2 SWAP70 TAAR9 TAPBPL TATDN3 TBC1D31 TBK1 TCAIM TEX10 TGDS THAP5 TIE1 TIMD4 TLE5 TMEM38A TMEM50A TOP2B TPX2 TRNT1 TSPAN8 TTC14 TXNRD3 UBA3 UBE2D1 UBE2K UBE2Q1 UBLCP1 UFL1 UGGT1 USP8 USPL1 VIRMA VPS26A YOD1 ZDHHC4 ZFYVE1

Column: EVA-16-1135-s003.xlsx-ASE-GENEs-within_LB-LSL-Unnamed_6
Caption: We also detected ASE genes that were strain‐ and age‐specific (Figure 9; Table **S5**)  Table S5  Click here for additional data file
Genes (139): ACBD6 ACSS2 ADH6 AFMID AGTR2 AIFM2 AKR1E2 AKT2 AP2M1 APRT ARHGEF16 ATP5MF ATP6V0B B4GALT2 BORCS7 C1QC CALML4 CALU CCL5 CD3E CD48 CD8A CDK5 CDK9 CHP1 COA7 CTSA CTSH CYB561 CYB561D2 DCAKD DEF6 DGKZ DHRS13 EDEM2 EEF1D EIF4G2 EIF6 ELOVL1 ERBB2 FKBP8 FTSJ3 GCH1 GDPD4 GHITM GNLY GPATCH4 GPX3 GSTZ1 GTF2H5 HPS6 HSD11B2 IDH2 INTS2 IVD KLHL36 KXD1 LANCL1 MAN2C1 MATK MCRIP2 METTL3 MLLT6 MME MOGAT2 MOGS MPZL3 MROH1 MRPL34 MRPL38 MYD88 MYO1A NATD1 NAXE NCKIPSD NDUFA6 NDUFA8 NDUFB1 NDUFB4 NDUFS7 NET1 NOXA1 NUAK2 OASL OLFM4 PAFAH2 PCDH1 PCSK7 PDZK1IP1 PHOSPHO1 PIPOX PISD PLA2G2E PLPP6 PMVK PNPO POLH PPA1 PRCP PRXL2A PSMC2 PSME3IP1 PTPRU PWP1 PYCR3 RDM1 RHOA RMI2 RPL3 RPLP0 RPLP2 SCARB1 SEC22B SEC23B SEMA5B SLC11A2 SLC25A26 SLC37A4 SLC39A11 SLC39A9 SLC5A9 SMIM20 SPATA6 SRPRB SUCLG1 TBL2 TDP2 TGFB1 TIRAP TMEM184B TMEM208 TMEM50B TMEM51 TMSB15B TRAPPC3 TXN2 WBP2NL ZDHHC9 ZFP36L1

Column: EVA-16-1135-s003.xlsx-ASE-GENEs-within_LB-LSL-Unnamed_7
Caption: We also detected ASE genes that were strain‐ and age‐specific (Figure 9; Table **S5**)  Table S5  Click here for additional data file
Genes (580): AARSD1 ABCA2 ABCF2 ABHD2 ABTB1 ACACA ACKR3 ACTN1 ACYP1 ADAM10 ADAM17 ADGRG5 ADNP AFF1 AFF4 AGPAT3 AIFM1 AKAP19 ALCAM ALG12 ALG6 ALG8 ALKBH4 ALPL ALYREF ANKMY2 ANKRD13A ANKRD13D AP1S2 APAF1 APOOL AREL1 ARFIP1 ARHGAP17 ARHGEF6 ARL14EP ARL4C ARRDC2 ARSG ASAH1 ASB13 ATF3 ATG3 ATG9B ATP10A ATP10B AZIN1 B2M B3GNT4 BACE2 BACH1 BCAS2 BCCIP BCL2L10 BCL9L BHLHA15 BLOC1S6 BPGM BRD8 BTG1 CACHD1 CACYBP CADM3 CAMK1 CAMLG CAPN1 CAPZA1 CARMIL2 CASK CASP10 CASP2 CBL CBX3 CBX7 CCDC137 CCDC50 CCT5 CD200R1 CD34 CD4 CDC73 CDK11B CDS1 CEPT1 CERS5 CFAP20 CHDH CHERP CHMP4B CHMP7 CHST14 CHSY1 CIAO2A CIAO2B CIAO3 CILK1 CLASP2 CLN5 CNOT1 COA4 COG1 COG3 COG7 COL3A1 COPS9 COQ6 CPA1 CPSF3 CREM CRKL CRYZL1 CSNK1D CSNK2A1 CSNK2A2 CTBP1 CTCF CTNNBIP1 CTRB2 CUX1 CWC15 CYFIP1 CYRIA DCUN1D1 DDA1 DDB1 DDX59 DEGS2 DENND1B DFFA DHRS11 DIS3L DNAJC10 DNAJC13 DNAJC24 DNAJC7 DNAL4 DNMT1 DOCK11 DOCK7 DPH7 DPYSL3 DSEL DUT E2F1 ECSIT EEFSEC EEIG1 EHF EIF2AK3 EIF4E ELMO3 ELOA ELP3 ENG ENTPD4 EP400 EPHB3 EPRS1 EREG ERGIC3 ESCO2 ETS1 ETS2 EXOC1 EXOC8 EXOSC10 FAAP100 FABP6 FAM120A FAM131A FAM135A FANCA FANCM FARS2 FBH1 FBRSL1 FBXL12 FBXL3 FBXO34 FBXO48 FBXO9 FKBP11 FLVCR1 FNDC5 FOSL2 FOXJ2 FPGS FRS3 FURIN GALNS GALNT7 GANC GDI1 GFRA3 GIT2 GLCE GLOD4 GLOD5 GMPS GNG2 GPBP1L1 GPR174 GPR180 GRB2 GRSF1 GSTM2 GTPBP10 GTPBP2 HCK HEATR3 HEATR5B HES1 HID1 HIF1A HIPK1 HMBS HMGB2 HMGN1 HNRNPDL HPF1 HSD11B1L HSF2 HSPG2 IFI35 IGFBP2 IGSF9 IL16 IL21R INAFM2 INAVA INCENP ING5 INPP5B INTS10 INTS11 INTS12 INTS13 INTS8 ITGAV ITPKB ITPRIPL2 IWS1 JOSD1 JUND KAT2A KCNJ15 KDM2A KDM3A KIF13B KIF1B KIF7 KLF13 KLF6 KLHDC1 KLHDC4 KLHL12 KLHL24 LAMB1 LDLRAP1 LETM1 LETM2 LIAS LIG3 LIMK1 LIMK2 LOXL2 LPAR5 LPCAT3 LRBA LRP12 LRR1 LRRC45 LRRFIP1 LTBP1 LUC7L LUM LZIC LZTR1 MACROH2A1 MAD2L1BP MAEA MAFG MAFK MANBA MAP2K2 MAP7D1 MAPK3 MBD5 MBNL1 MCTS1 MCUR1 MDK MDM4 MED22 MED30 MED4 MIX23 MLN MMP2 MOB3C MORN4 MRE11 MRPL1 MRPL13 MRPL15 MRPL20 MSC MTHFD1 MTHFS MTMR3 MTSS1 MTURN MVK MXRA8 MYBBP1A MYBL2 MYO19 MYOM1 NAP1L4 NAT10 NBEAL2 NDUFAF8 NDUFS5 NELFA NELL2 NEMP1 NFKB1 NID1 NIF3L1 NMD3 NOL11 NRDC NRDE2 NRP2 NSUN3 NT5DC2 NTPCR NXT2 OGFOD1 OSBP2 P2RX1 P4HA3 PACS2 PAF1 PAICS PAK2 PALD1 PALMD PANX1 PAPSS1 PARP1 PARP6 PBK PCCA PDCD6 PDCD6IP PDIA4 PDK3 PDK4 PDPR PELI3 PEX1 PEX11A PEX16 PFKFB2 PFKP PGAP3 PGD PGPEP1 PHC2 PHF12 PICK1 PID1 PIGM PIK3C2A PITHD1 PKIG PLSCR1 PNKD POLE2 POLG POLL POLR1C POMK PPIH PPM1M PPP1R3E PPP1R9B PPP3CC PPP4R1 PPRC1 PRELID3A PRKDC PRMT3 PRPF3 PRPF38A PRPF39 PTGDR PTGES3L PUS7 PWWP3B RABL2A RAD21 RANBP10 RANBP3 RAP1GDS1 RARA RASSF1 RBM10 RCBTB1 RCC1 RCSD1 REEP4 RGN RGS1 RGS3 RGS4 RHOF RHOG RIT1 RLIM RNF11 RNF126 RNF139 RNF152 RNMT RPL35 RPRD2 RPS21 RSBN1 RTN4IP1 SACK1H SBF1 SCD SCFD1 SCG2 SDC1 SEC23A SEMA3B SEPTIN11 SEPTIN12 SEPTIN8 SETD2 SETD6 SF3B3 SF3B4 SGMS1 SGMS2 SH2D4A SHE SHISA4 SHROOM3 SIN3A SIPA1L1 SLC12A4 SLC16A9 SLC25A36 SLC29A1 SLC39A13 SLC49A4 SLC4A4 SLC7A3 SLX4 SMAP1 SMG7 SMIM14 SMNDC1 SNF8 SNRPB2 SNX3 SNX33 SNX7 SOWAHA SP2 SPG11 SPG7 SPPL3 SPRYD3 SRRM1 SS18 SS18L2 SSBP4 ST3GAL4 STK4 STRAP SUDS3 TAMALIN TAOK3 TBC1D1 TBC1D16 TBC1D22A TBC1D8 TBC1D9B TBP TBX3 TCEANC2 TERF2 TFEB TGFBR2 TIA1 TIMM21 TIMM9 TIPARP TM2D3 TM4SF19 TMEM101 TMEM186 TMEM237 TMEM245 TMEM248 TMEM254 TMEM35A TMEM42 TMEM87A TMF1 TMX4 TNC TP53BP2 TPST2 TRIM28 TRIP12 TRIP4 TRMT61B TSLIG3B TSNAX TSPAN14 TSPAN4 TUBB2B TUBGCP4 TVP23A TXNDC16 TXNL4B UBA2 UBE2F UBE2L3 UBE2M UBE2N UBE4B UBR5 UCKL1 UFD1 UMAD1 UPRT USP14 USP2 UVRAG VAPB VAV3 VCF1 VEZF1 VKORC1L1 VPS72 VTA1 VTI1A VWA1 WDFY3 WDR59 WDR75 WDR81 WNK1 WWC1 YDJC YES1 YIPF4 YIPF5 YLPM1 YPEL5 YWHAE YY2 ZC3H14 ZC3H7B ZCCHC17 ZCCHC4 ZFYVE21 ZNF276 ZNF319 ZNF341 ZNF687 ZNRF2 ZRANB1

Column: EVA-16-1135-s003.xlsx-ASE-GENEs-within_LB-LSL-Unnamed_8
Caption: We also detected ASE genes that were strain‐ and age‐specific (Figure 9; Table **S5**)  Table S5  Click here for additional data file
Genes (46): ABCA2 ABCF2 ACACA ANKRD13D ASAH1 ATG9B BCL2L10 CCDC137 CDS1 CHERP COA4 COG1 CSNK2A1 CSNK2A2 E2F1 FAM120A FBXO9 FNDC5 HES1 HMBS JUND LIG3 MAFG MAP2K2 MIX23 NBEAL2 NEMP1 PEX16 PICK1 POLL PPP3CC RANBP3 RNF126 RNF152 SHROOM3 SIN3A SLC29A1 SRRM1 SS18L2 TMEM101 UBE2M USP2 VAPB WDR81 YIPF5 ZNF319

Column: EVA-16-1135-s003.xlsx-ASE-GENEs-within_LB-LSL-Unnamed_9
Caption: We also detected ASE genes that were strain‐ and age‐specific (Figure 9; Table **S5**)  Table S5  Click here for additional data file
Genes (99): AARSD1 ACTN1 ACYP1 ADGRG5 ALKBH4 ALPL ARHGEF6 ASB13 BPGM BRD8 CACYBP CAMK1 CAPN1 CARMIL2 CASP2 CCT5 CDK11B CEPT1 COL3A1 CPA1 CRYZL1 CTCF CTNNBIP1 CTRB2 DENND1B DHRS11 ELP3 ERGIC3 ESCO2 FAAP100 FABP6 FAM131A FANCM FBRSL1 FBXO34 FPGS FURIN GNG2 HCK HMGB2 HMGN1 HSD11B1L HSPG2 IGFBP2 IGSF9 INAFM2 INAVA KLHDC4 LIMK1 LRRC45 MAP7D1 MDK MED30 MORN4 MRE11 MSC MTHFD1 MTMR3 NAT10 OGFOD1 OSBP2 P2RX1 P4HA3 PAF1 PALD1 PHF12 PIGM PKIG POLR1C POMK PPIH PPRC1 PTGDR RABL2A RASSF1 RHOF SBF1 SEPTIN11 SEPTIN12 SETD2 SETD6 SHISA4 SMAP1 SP2 SPRYD3 SSBP4 TAMALIN TIMM21 TIPARP TM4SF19 TMEM35A TMEM87A UBE2N UCKL1 UFD1 USP14 WDFY3 WDR75 ZNRF2

Column: EVA-16-1135-s003.xlsx-ASE-GENEs-within_LB-LSL-Unnamed_10
Caption: We also detected ASE genes that were strain‐ and age‐specific (Figure 9; Table **S5**)  Table S5  Click here for additional data file
Genes (137): ABTB1 ACKR3 ALCAM ALG6 APAF1 AREL1 ARRDC2 ARSG ATF3 BACH1 BCCIP BTG1 CASK CBL CCDC50 CD200R1 CFAP20 CHMP4B CHST14 CHSY1 CIAO2A CLASP2 COG7 COPS9 CPSF3 CSNK1D CTBP1 CUX1 DDB1 DEGS2 DFFA DNAJC7 DNAL4 DNMT1 DPH7 DUT ECSIT EHF EIF4E EPRS1 FANCA FBXL12 FKBP11 FOXJ2 GALNS GALNT7 GFRA3 GPR180 HID1 HIPK1 HNRNPDL INTS11 INTS13 IWS1 KCNJ15 KDM3A KLF13 KLF6 KLHDC1 LDLRAP1 LETM2 LOXL2 LPAR5 LPCAT3 LRBA LRRFIP1 LUC7L MDM4 MED22 MTHFS MYO19 MYOM1 NDUFAF8 NFKB1 NIF3L1 NXT2 PACS2 PARP6 PDIA4 PDPR PHC2 PIK3C2A PITHD1 POLE2 PPM1M PPP1R3E PPP1R9B PRELID3A PRKDC PRPF39 PTGES3L RAD21 RANBP10 RAP1GDS1 RIT1 RLIM RNF11 RPL35 SCFD1 SCG2 SEPTIN8 SF3B4 SLC16A9 SLC49A4 SLC4A4 SMG7 SNX33 SOWAHA ST3GAL4 TAOK3 TBP TERF2 TIMM9 TM2D3 TMEM186 TMEM237 TMEM245 TMEM248 TP53BP2 TPST2 TRIP4 TSPAN14 TUBB2B TUBGCP4 TVP23A TXNL4B UBA2 UBR5 UMAD1 VAV3 VCF1 VTI1A WDR59 WWC1 ZCCHC17 ZNF276 ZNF687

Column: EVA-16-1135-s003.xlsx-ASE-GENEs-within_LB-LSL-Unnamed_11
Caption: We also detected ASE genes that were strain‐ and age‐specific (Figure 9; Table **S5**)  Table S5  Click here for additional data file
Genes (155): ABHD2 ADAM10 ADAM17 AFF1 AGPAT3 AKAP19 ALG12 ALG8 ALYREF ANKMY2 ARFIP1 ARHGAP17 ARL14EP ARL4C ATG3 ATP10B B2M B3GNT4 BACE2 BLOC1S6 CACHD1 CADM3 CAPZA1 CASP10 CBX7 CHDH CHMP7 CIAO2B CILK1 CNOT1 COQ6 CYFIP1 CYRIA DDA1 DIS3L DNAJC10 DNAJC24 EIF2AK3 ELMO3 ELOA ENG ENTPD4 EPHB3 EREG ETS2 EXOC8 FARS2 FBH1 FBXO48 FOSL2 GANC GIT2 GLCE GLOD5 GPR174 GRB2 GTPBP2 HSF2 IFI35 INCENP ING5 INTS12 INTS8 ITPKB KIF7 KLHL12 KLHL24 LAMB1 LETM1 LZTR1 MANBA MAPK3 MBNL1 MCUR1 MLN MMP2 MOB3C MRPL1 MRPL15 MRPL20 MTSS1 MTURN MVK MXRA8 NAP1L4 NID1 NOL11 NRDC NRP2 NSUN3 NTPCR PARP1 PBK PCCA PDCD6 PDCD6IP PDK3 PELI3 PEX1 PEX11A PGAP3 PGD PGPEP1 PLSCR1 PNKD POLG PPP4R1 PRPF38A RARA RCC1 REEP4 RGN RGS3 RHOG RNF139 RPRD2 RPS21 SACK1H SCD SDC1 SEC23A SF3B3 SGMS1 SH2D4A SLC39A13 SLC7A3 SMNDC1 SNF8 SNRPB2 SNX3 SNX7 SPG11 SPG7 STK4 STRAP SUDS3 TBC1D16 TCEANC2 TFEB TIA1 TMEM42 TRIP12 TRMT61B TSPAN4 TXNDC16 UBE2F UBE4B UVRAG VPS72 VWA1 YIPF4 YY2 ZC3H14 ZC3H7B ZFYVE21

Column: EVA-16-1135-s003.xlsx-ASE-GENEs-within_LB-LSL-Unnamed_12
Caption: We also detected ASE genes that were strain‐ and age‐specific (Figure 9; Table **S5**)  Table S5  Click here for additional data file
Genes (143): ADNP AFF4 AIFM1 ANKRD13A AP1S2 APOOL ATP10A AZIN1 BCAS2 BCL9L BHLHA15 CAMLG CBX3 CD34 CD4 CDC73 CERS5 CIAO3 CLN5 COG3 CREM CRKL CWC15 DCUN1D1 DDX59 DNAJC13 DOCK11 DOCK7 DPYSL3 DSEL EEFSEC EEIG1 EP400 ETS1 EXOC1 EXOSC10 FAM135A FBXL3 FLVCR1 FRS3 GDI1 GLOD4 GMPS GPBP1L1 GRSF1 GSTM2 GTPBP10 HEATR3 HEATR5B HIF1A HPF1 IL16 IL21R INPP5B INTS10 ITGAV ITPRIPL2 JOSD1 KAT2A KDM2A KIF13B KIF1B LIAS LIMK2 LRP12 LRR1 LTBP1 LUM LZIC MACROH2A1 MAD2L1BP MAEA MAFK MBD5 MCTS1 MED4 MRPL13 MYBBP1A MYBL2 NDUFS5 NELFA NELL2 NMD3 NRDE2 NT5DC2 PAICS PAK2 PALMD PANX1 PAPSS1 PDK4 PFKFB2 PFKP PID1 PRMT3 PRPF3 PUS7 PWWP3B RBM10 RCBTB1 RCSD1 RGS1 RGS4 RNMT RSBN1 RTN4IP1 SEMA3B SGMS2 SHE SIPA1L1 SLC12A4 SLC25A36 SLX4 SMIM14 SPPL3 SS18 TBC1D1 TBC1D22A TBC1D8 TBC1D9B TBX3 TGFBR2 TMEM254 TMF1 TMX4 TNC TRIM28 TSLIG3B TSNAX UBE2L3 UPRT VEZF1 VKORC1L1 VTA1 WNK1 YDJC YES1 YLPM1 YPEL5 YWHAE ZCCHC4 ZNF341 ZRANB1

Column: EVA-16-1135-s003.xlsx-ASE-GENEs-within_LB-LSL-Unnamed_13
Caption: We also detected ASE genes that were strain‐ and age‐specific (Figure 9; Table **S5**)  Table S5  Click here for additional data file
Genes (96): ABCD4 ABCF3 ABHD14B ACE2 AGPAT2 AGR2 ALG3 ANXA5 AQP5 ARF1 ARHGEF16 ARPC1B ARPC5 ATP5MC3 BIRC3 CD3D CHMP5 CKB CLCN2 CLRN3 CRACR2B CTSK CTSZ DDHD2 EDF1 EHD3 ENPP6 ENSA FLNB FOXG1 FTH1 GABARAPL1 GFUS GRM2 HKDC1 HYAL1 IGSF3 KIAA0319L LPAR2 LSM4 MAMDC4 MGARP MPC2 MRPL14 MRPS28 MTMR11 NDUFA6 NDUFB3 NHERF1 NR2F6 OAT OGT ORMDL1 OXNAD1 PAFAH2 PARP3 PDCL3 PEBP1 PGLYRP2 PGRMC1 POLR2I POLR3K PPA1 RNF130 RNF213 RPIA RPUSD1 SCPEP1 SDC4 SDCBP2 SERPINB1 SH3BGRL SKP1 SLC2A2 SLC36A1 SLC37A4 SLC9A2 SMIM20 SNAPC5 SNX17 SPR SQSTM1 SRI SUPT4H1 SYTL1 TAB1 TMBIM1 TMC5 TMEM184A TMEM51 TMEM53 TMSB15B TXN2 UTP11 XKR8 ZNF511

Column: EVA-16-1135-s003.xlsx-ASE-GENEs-within_LB-LSL-Unnamed_14
Caption: We also detected ASE genes that were strain‐ and age‐specific (Figure 9; Table **S5**)  Table S5  Click here for additional data file
Genes (9): ARHGEF16 NDUFA6 PAFAH2 PPA1 SLC37A4 SMIM20 TMEM51 TMSB15B TXN2

Column: EVA-16-1135-s003.xlsx-Colocalized_with_top_1_Z_FST-Unnamed_0
Caption: We also detected ASE genes that were strain‐ and age‐specific (Figure 9; Table **S5**)  Table S5  Click here for additional data file
Genes (12): ALPK3 CHTF8 DDX42 DUSP15 EXOC3L4 POLR2C RSAD2 S100A16 SLC16A10 VMA12 WDR54 ZNF652

Column: EVA-16-1135-s003.xlsx-Colocalized_with_top_1_Z_FST-Unnamed_1
Caption: We also detected ASE genes that were strain‐ and age‐specific (Figure 9; Table **S5**)  Table S5  Click here for additional data file
Genes (17): AFAP1L1 C1QTNF5 GTF2E2 IFT46 LDAH MICALL1 NBL1 NCDN POLR2F RAC2 RPS7 SAP30BP SLC29A3 SLC31A2 SUMO1 XPNPEP3 ZBTB17

Column: EVA-16-1135-s003.xlsx-Colocalized_with_top_1_Z_FST-Unnamed_2
Caption: We also detected ASE genes that were strain‐ and age‐specific (Figure 9; Table **S5**)  Table S5  Click here for additional data file
Genes (21): AP1G1 ATP2C1 BAG3 CDC50A CLTC COMTD1 DGLUCY DYNC1I2 MMD NUDT7 PANK3 PEAK1 PPP4R3A PTPN6 RAB39B SFXN4 SIAH2 SPRYD7 STARD3NL VPS26C YTHDF1

Column: EVA-16-1135-s003.xlsx-Colocalized_with_top_1_Z_FST-Unnamed_3
Caption: We also detected ASE genes that were strain‐ and age‐specific (Figure 9; Table **S5**)  Table S5  Click here for additional data file
Genes (24): ADD1 DEPTOR DIP2B DNAJB9 EIF4G1 GMDS H6PD KCNK17 LY86 M6PR MCRS1 METTL18 MSMO1 MZT1 PCID2 PHF13 RILP RIPK4 SMYD5 SPTLC2 TIPRL UBAC1 UFSP2 WASHC3

Column: EVA-16-1135-s003.xlsx-Colocalized_with_top_1_Z_FST-Unnamed_4
Caption: We also detected ASE genes that were strain‐ and age‐specific (Figure 9; Table **S5**)  Table S5  Click here for additional data file
Genes (32): ABAT ANP32E BCL2L15 CBR4 CCDC126 CDKL1 CIRSR DDX52 EIF2B1 ERRFI1 FAM185A GIMD1 IMPA1 KIAA1143 LMBRD1 LRPAP1 MATR3 MSL3 MSRA MYO6 NARS2 NPHP1 PSEN1 RNF19A SLC46A3 SLC4A1AP SPRY1 TBC1D31 UBA3 UGGT1 USP8 ZFYVE1

Column: EVA-16-1135-s003.xlsx-Colocalized_with_top_1_Z_FST-Unnamed_5
Caption: We also detected ASE genes that were strain‐ and age‐specific (Figure 9; Table **S5**)  Table S5  Click here for additional data file
Genes (8): AGTR2 AIFM2 APRT INTS2 MPZL3 NDUFS7 PCDH1 SEC22B

Column: EVA-16-1135-s003.xlsx-Colocalized_with_top_1_Z_FST-Unnamed_6
Caption: We also detected ASE genes that were strain‐ and age‐specific (Figure 9; Table **S5**)  Table S5  Click here for additional data file
Genes (6): ASAH1 BCL2L10 COG1 HES1 USP2 WDR81

Column: EVA-16-1135-s003.xlsx-Colocalized_with_top_1_Z_FST-Unnamed_7
Caption: We also detected ASE genes that were strain‐ and age‐specific (Figure 9; Table **S5**)  Table S5  Click here for additional data file
Genes (12): ACTN1 CAMK1 CASP2 DHRS11 ERGIC3 FAM131A LIMK1 MED30 MTMR3 PPIH RHOF TIMM21

Column: EVA-16-1135-s003.xlsx-Colocalized_with_top_1_Z_FST-Unnamed_8
Caption: We also detected ASE genes that were strain‐ and age‐specific (Figure 9; Table **S5**)  Table S5  Click here for additional data file
Genes (17): BCCIP CHST14 CPSF3 DFFA FANCA FOXJ2 GALNS MTHFS PPP1R9B PTGES3L RNF11 SLC4A4 TERF2 TMEM237 TMEM248 TSPAN14 ZNF276

Column: EVA-16-1135-s003.xlsx-Colocalized_with_top_1_Z_FST-Unnamed_9
Caption: We also detected ASE genes that were strain‐ and age‐specific (Figure 9; Table **S5**)  Table S5  Click here for additional data file
Genes (12): ARHGAP17 CHMP7 CIAO2B CNOT1 ELMO3 GANC ING5 INTS12 PELI3 PGD SPG11 SPG7

Column: EVA-16-1135-s003.xlsx-Colocalized_with_top_1_Z_FST-Unnamed_10
Caption: We also detected ASE genes that were strain‐ and age‐specific (Figure 9; Table **S5**)  Table S5  Click here for additional data file
Genes (12): CLN5 DCUN1D1 DSEL INTS10 MRPL13 NMD3 RCBTB1 RCSD1 SLC25A36 TBC1D8 TBC1D9B ZRANB1
